Paper: PMC8141541
Gene lists read by software from the paper's tables and supplementary files (Rummagene). Names were converted to human gene symbols, whatever the organism studied; row order is not kept.

Column: NIHMS1644759-supplement-3.docx-0-Gene
Caption: 6. We found minimal alterations in gene markers of major cell-types across treatment conditions (**Supp. Table 2**)
Genes (5): NES, TUBB3, TMEM119, MAP2, RBFOX3
